Paper: PMC13664456
Gene lists read by software from the paper's tables and supplementary files (Rummagene). Names were converted to human gene symbols, whatever the organism studied; row order is not kept.

Column: v1.xml-Table_1-Current_Gene_Symbol
Genes (18): CARM1, EHMT2, EZH2, JMJD1C, KDM1A, KDM2A, KDM3A, KDM4A, KDM5A, KDM6A, KDM6B, KMT2C, KMT2D, KMT5A, PRMT5, SMYD2, SMYD3, SUV39H1
